Paper: PMC6600384
Source: Rummagene, which extracts columns of genes from supplementary tables. Genes are given as human symbols even where the study used another organism, and not in the table's order.

Column: ijms-20-02785.nxml--Receptor
Caption: advances in this field. In particular, we systematically reviewed chemokines modifications associated with COPD (**Table 1**)  Chemokines implicated in Chronic Obstructive Pulmonary Disease (COPD)CXCR2 > CXCR1CXCR2CXCR1CXCR2CCR2CXCR3CXCR4, CXCR7CXCR5CXCR6CCR2CCR1, 4, 5CCR1, 3, 5CCR3CCR1 > CCR3CCR4CCR8CCR7CCR6CCR10CX3CR1
Genes (13): CCR10 CCR2 CCR3 CCR4 CCR6 CCR7 CCR8 CX3CR1 CXCR1 CXCR2 CXCR3 CXCR5 CXCR6
